Paper: PMC10694608
Source: Rummagene, which extracts columns of genes from supplementary tables. Genes are given as human symbols even where the study used another organism, and not in the table's order.

Column: mmc2.xlsx-Sheet1-Unnamed_2
Caption: in UM and SKCM cell lines from DepMap 22Q2 Public+Score, Chronos Dataset. See also **Tables S1**  Table S1. UM- and SKCM-selective agents, and corresponding Z-AUC scores, related to Figure 1
Genes (69): ABL1, ADA, ADRA1A, AKT1, ALDH2, AURKA, BCL2L1, BRAF, BRD4, CDK1, DNMT1, EGFR, EP300, ERBB2, ERN1, FLT1, FLT3, GPX4, GSK3B, HDAC1, HIF1A, HPRT1, HSF1, HSP90AB1, HSPA2, IKBKB, JAK2, JAK3, KDM6A, KDR, LCK, LIMK1, MAP2K1, MAP3K12, MCL1, MELK, MET, MITF, NAE1, NAMPT, NDUFAF1, OPRL1, PAK4, PARP1, PDE5A, PIK3CA, PIK3CB, PIK3CD, POLR2A, PRKCA, PRKCB, PSMD1, PTP4A1, RASAL1, RRM2, SLC2A1, SRC, SYK, TACR1, TEK, TLR8, TOP2A, TRPV4, TUBB, TYMS, UBA1, USP10, VCP, XPO1
